Paper: PMC8387255
Gene lists read by software from the paper's tables and supplementary files (Rummagene). Names were converted to human gene symbols, whatever the organism studied; row order is not kept.

Column: 10266_2021_625_MOESM2_ESM.xls-Supple_Table_3-Unnamed_1
Caption: Supplementary file2 (XLS 66 kb)
Genes (30): SLC8A1 TFG MAGEE1 LTB4R SLC52A2 ARHGDIA ARK2N CLTC CLIC6 CCN1 ANTXR2 WFDC5 HSD17B2 TXNIP NDRG4 UBE2NL SLC35C1 HINT3 SMTN BOC TXNDC9 BAX LAMA3 TEX10 ARRDC4 ARG2 SLC14A1 MRGPRX3 RARS2 CCDC85B
